Paper: PMC10200814
Source: Rummagene, which extracts columns of genes from supplementary tables. Genes are given as human symbols even where the study used another organism, and not in the table's order.

Column: LSA-2022-01844_TableS2.xlsx-WDR31-Unnamed_3
Genes (383): POLR1A ANKS1A DHRS7 CISD2 NUP62 ZCCHC8 NECAP2 ZC3H4 WDR4 LRRC40 EIF6 PSMG4 SEC24A CHD1L SERPINB1 NSRP1 GLRX HNRNPLL CCDC51 MIX23 PIK3C2A NEFL GABPA CCNK NTMT1 SPC25 DPP9 IFIT5 ENO2 GMDS GTPBP4 ANAPC7 GCSH PRPF31 HEXIM1 MACF1 UBA5 OSBPL11 TMEM263 NIT1 FAM114A2 CHMP1A DERA IFT74 NDUFA9 SHPK GPN1 TCF25 RB1 TNIK TPP2 RPRD1B RAP1GDS1 LRBA GBA1 AP2A2 ZC3H14 EEA1 GPATCH11 MACROD1 UTRN GGH INTS3 PDXK ARL1 GBF1 UBAP2 RPE DCUN1D5 SEPTIN10 GINS2 BCL2L13 RECQL TXNDC9 AARS2 NUDT15 ALDH16A1 NT5DC2 CWF19L1 PRKAR2B CWC27 TDP2 CARHSP1 CDKN2AIP CRTAP PEF1 CDK12 PAK4 SNX9 SBNO1 RAB11FIP1 DHX16 DYNLT1 TPRKB ENOPH1 RFC5 PLCG1 ARL6IP5 CMAS SPCS3 SORT1 DPM3 RHEB ENSA USP47 MLF2 FERMT2 SETD3 PTDSS1 PYGB ARF6 CCDC97 BRCC3 CLPP ADNP UBE4A DMAP1 ARF4 QRICH1 OTUD6B TTC4 CFAP298 MPI RLIG1 MAP7 KYAT3 ANLN IPO4 FLOT1 DCP1A DST MGME1 NENF REPS1 DNAJC21 RWDD4 STX7 SMN1 POLRMT GOLIM4 THYN1 SMAP2 CTSB FIS1 SLC12A2 HEATR1 EHD1 GTF3C3 ASCC3 FXN AKAP1 SLC6A15 GINS1 MED4 LAS1L GNB2 NELFE TM9SF2 MRPS6 TSPAN6 IK C1orf35 NUBP2 TOM1 ANXA4 PJA2 ASCC2 QNG1 ATP6V1C1 MSI1 SAAL1 TIGAR BLOC1S2 TM9SF4 CORO7 MTPAP GID8 SLC39A10 CCNB1 CASP8 OGA ZMYM4 GNL2 ARFGAP1 HS2ST1 CFAP20 BOD1L1 DKC1 PTPA SRA1 CWC15 EIF4A2 RBM27 COPS3 LSM4 STK4 DOCK11 WAPL ASRGL1 ATP6V1D PDXDC1 YIF1A ACOX1 NUDT19 BCCIP WASF1 MAPK14 TAF6L ALDH6A1 CADM1 PTRHD1 NRBP1 ACYP1 SKIC3 GEMIN6 CDC20 HLA-A HAUS1 PPP4R2 PTBP2 TACO1 YRDC HECTD3 GCLM TMT1A EIF2D ARID1A PIH1D1 KLC2 UNG ERGIC1 DBR1 TFIP11 CHEK1 MAVS TRMT5 COMMD3 GGPS1 PAAF1 MCTS1 LTN1 HMMR WDR31 TACC3 SUPV3L1 ZNF326 ARFGAP3 DCUN1D1 PNPO ISYNA1 METTL2B THOC6 NADK2 TERF2IP ABCD1 GLMN PON2 SEPTIN8 DTYMK CMBL BKGD ARL2BP HSD17B11 BRD4 DERL1 POLA2 RAB5A BABAM2 OSBPL9 ZMPSTE24 UBFD1 NOL9 CPLANE1 HNRNPUL2 ARL2 PWP1 MT-CO2 DLGAP5 LRP1 PPFIA1 EMC8 IRAK1 GALNT2 EXOSC3 USP19 MAP2K6 WDR12 ATP13A1 LSM14B SERINC1 ATXN2 NCK1 MTX1 DMXL1 CPT2 BID CHTOP CDC7 TPMT KGD4 INF2 BCS1L PIGS SURF4 AP3S1 RPS29 AHCYL1 WDR5 GTF2F2 LUC7L RAB23 DUSP3 UBE3C EPHX1 METTL13 TBC1D15 RRP1B NECAP1 LMNB2 MGST1 SAMHD1 STX12 UBE2G1 PRMT3 NLN PDCD10 POP1 HADH CDK5 RACGAP1 CCDC12 LACTB2 NELFB MEPCE DHX38 SYNJ2BP WBP11 SMAD4 TNPO3 FADS2 CHD8 AASS PREPL DAXX BTF3L4 WBP2 QTRT2 RIF1 APOO CLASP1 NECTIN2 ROCK2 TRIM25 TXNRD1 ARMC1 RBM15 BCAT1 ACOT8 USP11 NAF1 SPC24 DCPH1 LGALSL TXNRD2 PSMF1 STAT3 NDUFB10 RABGGTB SEPHS1 PRCP NUDCD3 DLG1 FKBP15 CSNK1E CAND2 HAUS6 DDX24 RBX1 POLR3B STK38 SEC23B MRPL20 MPP1

Column: LSA-2022-01844_TableS2.xlsx-ELMOD3-Unnamed_3
Genes (83): RPS19 CACYBP MSN RRP1B RPS6 MORF4L2 RPL37A HNRNPA0 RPS11 PTMA PPP1R7 RPS7 PTGES3 SNW1 PPP1CA RPL28 AKAP1 GNB2 LDHA RPS27A HNRNPAB HADH TSNAX ECH1 RPL26 WDR18 RPL19 TARDBP PPM1G SLC1A5 RPL11 SRP14 PTBP1 HLA-C CPLANE1 ARL1 TTC4 RPL18A MAP7 RPL35A RPL34 RPS5 RPL36A RHOA WDR54 COPE HNRNPM RPS12 HARS1 EIF4E PIP CANX RPL13 AAAS RPL29 HBS1L DLAT ELMOD3 SH3GL1 CSE1L CCDC51 SPC25 FABP5 TBC1D15 COTL1 BAG2 CALML5 FXN RBM17 SLC30A9 ZMYM4 CCDC93 GEMIN6 DCUN1D5 RPS18 PABPC4 PCBP2 DCD IDH2 PMPCA NUCLEOLIN ILF2 PTMS
